Source: Rummagene, which extracts columns of genes from supplementary tables. Genes are given as human symbols even where the study used another organism, and not in the table's order.

Genes (6): ABCA7 ATP8A2 JAG1 MTG1 NDUFAB1 NPPA
Column: pone.0108310.s006.xlsx-Table_S5-Unnamed_2
Caption: Hydrogen bonds with the O3β most commonly involve neutral donors, particularly from backbone nitrogens (**Table S5**)  Structures with O3β nucleoside triphosphate interactions. (XLSX)  Click here for additional data file

Paper: PMC4169622
